Paper: PMC4053723
Gene lists read by software from the paper's tables and supplementary files (Rummagene). Names were converted to human gene symbols, whatever the organism studied; row order is not kept.

Column: gb-2013-14-11-r122-S3.xlsx-Sup_Table_2-Unnamed_3
Caption: 15 genes from the Xp pseudoautosomal region (PAR1) and 28 non-PAR1 genes (Additional file **3**)  Additional file 3: Table S2Escape training set genes. List of 43 genes in the escape training set. All genes were previously found to be escape from XCI by expression analysis in somatic cell hybrids [10] (expression in 78 to 100% of examined somatic cell hybrids) and also escaped from XCI based on DNA methylation analysis in all tissues [13]. The expression of a subset of genes, marked with an asterisk, as examined in fibroblasts [10] also supports that these genes escape from XCI (average of more than 10% Xi expression). Those genes located in the PAR1 are marked with a pound sign  Click here for file
Genes (5): ANOS1, KDM5C, L1CAM, MED14, NLGN4X

Column: gb-2013-14-11-r122-S1.xlsx-Sup_Table_1-Supplementary_Table_1_Subject_training_set_genes
Caption: the Centre d’Etude du Polymorphisme Humain (CEPH) HapMap population (herein referred to as CEU), 6**1**  Additional file 1: Table S1Subject training set genes. List of 177 genes in the subject training set. All genes were previously found to be subject to XCI by expression analysis in somatic cell hybrids [10] (expression in 0 to 22% of examined somatic cell hybrids) and were also subject to XCI based on DNA methylation analysis in all tissues [13]. The expression of a subset of genes, marked with an asterisk, as examined in fibroblasts [10] also supports that these genes are subject to XCI (average of less than 10% Xi expression)  Click here for file
Genes (16): ACSL4, AIFM1, AMMECR1, AR, ARAF, ARMCX1, ARMCX5, ARMCX6, ATP6AP2, BCORL1, C1GALT1C1, CASK, CCDC22, CDKL5, CSTF2, GPRASP3

Column: gb-2013-14-11-r122-S1.xlsx-Sup_Table_1-Unnamed_1
Genes (18): EDA, EFNB1, ELF4, EMD, FAM50A, FANCB, FGD1, FLNA, FTSJ1, FUNDC2, GABRE, GK, GLA, GNL3L, GPRASP2, PABIR3, RTL8C, TMEM255A

Column: gb-2013-14-11-r122-S1.xlsx-Sup_Table_1-Unnamed_2
Genes (22): HDAC6, HMGB3, HPRT1, HSD17B10, IDH3G, IGBP1, KIF4A, KLF8, LAGE3, LAMP2, LANCL3, LAS1L, LDOC1, LONRF3, MAGT1, MAP7D2, MBTPS2, MCTS1, MED12, MID1IP1, MID2, MOSPD1

Column: gb-2013-14-11-r122-S1.xlsx-Sup_Table_1-Unnamed_3
Genes (23): BEX3, MOSPD2, MTMR1, NAP1L2, NDUFA1, NDUFB11, NKAP, NKRF, NLGN3, NONO, OCRL, OTUD5, PCSK1N, PCYT1B, PDK3, PDZD4, PGK1, PGRMC1, PHF6, PHF8, PHKA1, PIM2, STK26

Column: gb-2013-14-11-r122-S1.xlsx-Sup_Table_1-Unnamed_4
Genes (22): PLP2, POLA1, PORCN, PQBP1, PRAF2, PRDX4, PRICKLE3, RAB39B, RAB9B, RAP2C, RBMX, RBMX2, REPS2, RGN, RNF113A, RPGR, RPL10, RPL36A, RPL39, RPS6KA3, SCML1, SCML2

Column: gb-2013-14-11-r122-S1.xlsx-Sup_Table_1-Unnamed_5
Genes (20): SLC16A2, SLC25A14, SLC35A2, SLC9A6, SLC9A7, SLITRK2, SMARCA1, SMS, SNX12, SRPK3, STAG2, STARD8, SYP, TBC1D8B, TCEAL1, TCEAL8, TFE3, TIMM8A, TMEM164, TMEM185A

Column: gb-2013-14-11-r122-S1.xlsx-Sup_Table_1-Unnamed_6
Genes (16): KRABD4, TRMT2B, TRO, TSC22D3, TSPYL2, TSR2, UBE2A, UBQLN2, USP51, WDR13, WDR45, WNK3, WWC3, YIPF6, ZC4H2, ZNF449

Column: gb-2013-14-11-r122-S7.xlsx-Sup_Table_5-Supplementary_Table_5_List_of_all_genic_XCI_statuses_determined_The_gene_name_if_the_gene_is_a_member_of_the_escape_or
Caption: study, the informative PAR1 genes (n = 11) showed an average %Xi expression from **7**  Additional file 7: Table S5List of all genic XCI statuses determined. The gene name, if the gene is a member of the escape or subject training set, the total number of informative females, the percentage of which escape from and the genic XCI status are listed along with the average %Xi and the standard deviation of the %Xi for each gene. Genic XCI status cells are colored, subject to XCI (red), variable escape from XCI (purple) and escape from XCI (green). Genes are listed from Xp to Xq  Click here for file
Genes (478): ABCB7, ABCD1, ACE2, ACOT9, ACSL4, ADGRG2, ADGRG4, AFF2, AGTR2, AIFM1, AKAP14, AKAP4, ALAS2, ALG13, AMER1, AMMECR1, AMOT, ANOS1, AP1S2, APEX2, APLN, APOO, APOOL, AR, ARAF, ARHGAP4, ARHGAP6, ARHGEF6, ARHGEF9, ARL13A, ARMCX1, ARMCX2, ARMCX3, ARMCX4, ARR3, ARSD, ARSF, ARSH, ARSL, ASB11, ASB9, ASMT, ASMTL, ATG4A, ATP11C, ATP1B4, ATP2B3, ATP6AP1, ATP6AP2, ATXN3L, AVPR2, AWAT1, BCAP31, BCLAF3, BCOR, BCORL1, BEND2, BGN, BMX, BRCC3, BRWD3, BTK, CA5B, CACNA1F, CAPN6, CASK, CCDC22, CCNB3, CCNQ, CD40LG, CD99, CD99L2, CDK16, CDKL5, CENPI, CETN2, CFAP47, CFP, CHIC1, CHM, CHRDL1, CHST7, CLCN4, CLCN5, CLIC2, CLTRN, CNGA2, CNKSR2, COL4A5, COL4A6, CPXCR1, CSAG1, CSF2RA, CSTF2, CTPS2, CUL4B, CXorf38, CXorf58, CXorf65, CXorf66, CYBB, CYLC1, CYSLTR1, DACH2, DCX, DDX3X, DGAT2L6, DGKK, DHRSX, DIAPH2, DIPK2B, DLG3, DMD, DNAAF6, DNASE1L1, DOCK11, DRP2, DYNLT3, EDA, EDA2R, EFHC2, EFNB1, EGFL6, EIF1AX, EIF2S3, ELF4, ELK1, ENOX2, EOLA1, F8, F9, FAAH2, FAM120C, FAM133A, FAM199X, FAM50A, FAM9B, FAM9C, FANCB, FGD1, FGF13, FHL1, FLNA, FMR1, FMR1NB, FOXP3, FRMD7, FRMPD4, FTSJ1, FUNDC1, FUNDC2, G6PD, GAB3, GABRA3, GABRE, GEMIN8, GK, GLA, GLRA2, GNL3L, GPC3, GPC4, GPKOW, GPM6B, GPR143, GPR173, GPR174, GPRASP1, GPRASP3, GRIA3, GRIPAP1, GRPR, GTPBP6, GUCY2F, GYG2, HAUS7, HCFC1, HDAC6, HDAC8, HDX, HEPH, HMGN5, HNRNPH2, HPRT1, HS6ST2, HTATSF1, HTR2C, HUWE1, IDH3G, IDS, IGBP1, IGSF1, IL13RA1, IL1RAPL1, IL1RAPL2, IL3RA, IL9R, INTS6L, IQSEC2, IRAK1, ITM2A, JADE3, KCND1, KDM5C, KDM6A, KIAA1210, KIF4A, KLF8, KLHL13, KLHL15, KLHL4, KRABD4, L1CAM, LAMP2, LANCL3, LAS1L, LHFPL1, LONRF3, LRCH2, MAGEA11, MAGEA12, MAGEA4, MAGEB16, MAGEB18, MAGEB3, MAGEC3, MAGED1, MAGED2, MAGIX, MAMLD1, MAOA, MAOB, MAP3K15, MAP7D2, MAP7D3, MBNL3, MBTPS2, MCF2, MCTS1, MECP2, MED12, MED14, MID1, MID2, MMGT1, MORC4, MORF4L2, MOSPD1, MOSPD2, MPP1, MSL3, MSN, MTM1, MTMR1, MTMR8, MXRA5, NAA10, NDP, NDUFA1, NEXMIF, NHS, NHSL2, NKAP, NKRF, NLGN3, NLGN4X, NOX1, NR0B1, NRK, NSDHL, NUDT10, NUP62CL, NXT2, NYX, OCRL, OFD1, OGT, OPHN1, OTC, OTUD5, P2RY10, P2RY4, P2RY8, PABIR3, PAK3, PASD1, PBDC1, PCDH11X, PCDH19, PCYT1B, PDHA1, PDK3, PDZD4, PFKFB1, PGK1, PGRMC1, PHEX, PHF6, PHF8, PHKA1, PHKA2, PIGA, PIM2, PIN4, PIR, PJA1, PLAC1, PLCXD1, PLP1, PLP2, PLS3, PLXNA3, PLXNB3, PNCK, PNMA3, PNMA5, PNPLA4, POF1B, POLA1, PORCN, PPEF1, PPP1R3F, PPP2R3B, PPP4R3C, PQBP1, PRDX4, PRICKLE3, PRKX, PRPS2, PRR32, PRRG1, PSMD10, PTCHD1, PUDP, RAB33A, RAB39B, RAB40A, RAB41, RAB9A, RADX, RAI2, RBBP7, RBM10, RBM3, RBM41, RBMX2, RENBP, REPS2, RGN, RIBC1, RLIM, RP2, RPGR, RPL10, RPL36A, RPL39, RPS4X, RPS6KA3, RPS6KA6, RRAGB, RS1, RTL4, RTL9, SASH3, SAT1, SCML1, SCML2, SH2D1A, SH3BGRL, SH3KBP1, SHROOM2, SHROOM4, SLC16A2, SLC25A14, SLC25A43, SLC25A5, SLC25A53, SLC35A2, SLC38A5, SLC6A14, SLC9A6, SLC9A7, SMARCA1, SMC1A, SMPX, SMS, SNX12, SPIN2A, SPIN3, SPRY3, SRPX, SRPX2, SSR4, STAG2, STARD8, STEEP1, STK26, STS, SYAP1, SYN1, SYP, SYTL4, SYTL5, TAB3, TAF1, TAF7L, TASL, TBC1D25, TBC1D8B, TBL1X, TCEAL4, TCEANC, TENM1, THOC2, TKTL1, TLR7, TMEM164, TMEM185A, TMEM187, TMEM255A, TMLHE, TRAPPC2, TRMT2B, TRO, TRPC5, TSC22D3, TSPAN6, TSPAN7, TSPYL2, TSR2, TXLNG, UBA1, UBE2A, UBL4A, UPF3B, UPRT, USP11, USP9X, UTP14A, UXT, VAMP7, VBP1, VCF2, VEGFD, VGLL1, VMA21, VSIG4, WDR13, WDR44, WNK3, WWC3, XG, XIAP, XK, XKRX, XPNPEP2, YIPF6, ZBTB33, ZC3H12B, ZC4H2, ZDHHC15, ZDHHC9, ZFX, ZMAT1, ZMYM3, ZNF157, ZNF182, ZNF185, ZNF275, ZNF280C, ZNF41, ZNF449, ZNF630, ZNF674, ZNF711, ZNF75D, ZNF81, ZRSR2
